Paper: PMC5764832
Gene lists read by software from the paper's tables and supplementary files (Rummagene). Names were converted to human gene symbols, whatever the organism studied; row order is not kept.

Column: v1.xml-Table_2-gene
Genes (10): SDHA TOR1AIP1 NSFL1C PCMT1 DNAAF5 HEPACAM NUP210 P2RX7 PREX1 MTHFD1
